Paper: PMC11729720
Source: Rummagene, which extracts columns of genes from supplementary tables. Genes are given as human symbols even where the study used another organism, and not in the table's order.

Column: sanchezvillanueva_ra_apl_model_documentation_19nov2024_bbaf002.pdf-4-ID
Genes (5): CDKN1A CDKN1B CDKN2D RB1 TP53

Column: sanchezvillanueva_ra_apl_model_documentation_19nov2024_bbaf002.pdf-5-ID
Genes (5): CCNA2 CCND1 CCNE2 MDM2 SKP2

Column: sanchezvillanueva_ra_apl_model_documentation_19nov2024_bbaf002.pdf-7-ID
Genes (5): CEBPE GATA2 RARB RUNX1 SPI1
